Gene lists read by software from the paper's tables and supplementary files (Rummagene). Names were converted to human gene symbols, whatever the organism studied; row order is not kept.

Genes (17): ASPM, CIDEC, EN2, EPHA7, FOXL2, GULP1, HOXB7, MEST, MMP9, NES, P4HB, PCDHGC3, SATB1, SLC5A6, SUSD2, TAP1, TMPRSS3
Column: main.nxml--Gene; main.nxml--id
Caption: = 3.679e−05, tumor stage (P = 3.98e−06), N stage (P = 0.002) (Figure 7, **Table 5**)  Clinical correlation analysis between these 17 prognostic ARGs, our established riskscore and clinical featuresSLC5A6GULP1TAP1MMP9P4HBFOXL2CIDECEN2NESEPHA7SUSD2TMPRSS3HOXB7SATB1MESTPCDHGC3ASPMriskScore

Genes (2250): AARS1, AATF, ABCA2, ABCA7, ABCB6, ABCB9, ABCC10, ABHD10, ABHD14A, ABI2, ABL1, ABR, ABRAXAS2, ACAA2, ACAT1, ACER2, ACIN1, ACKR2, ACKR3, ACKR4, ACOT13, ACOT2, ACOT9, ACSM3, ACVR1, ACVR1B, ACVR1C, ADA, ADAM17, ADAM19, ADAM8, ADARB1, ADCK2, ADCY3, ADCY9, ADCYAP1, ADD1, ADD2, ADGRB1, ADIPOQ, ADM, ADNP, ADORA1, ADORA2A, AEBP1, AEN, AGAP2, AGER, AGFG1, AGO1, AGPAT5, AGPS, AGRN, AGT, AGTR2, AIFM1, AIFM3, AIMP1, AK2, AKAP10, AKAP12, AKIP1, AKR1C3, AKT1, AKT1S1, AKT2, AKT3, ALDH1B1, ALDH2, ALDH4A1, ALKBH1, ALKBH7, ALOX12, ALOX15, AMBRA1, AMOT, ANAPC10, ANGPT1, ANGPTL4, ANKMY2, ANKRD10, ANKRD2, ANLN, ANO6, ANP32B, ANXA1, ANXA2, ANXA5, ANXA6, ANXA7, AP1G2, AP3B1, AP5Z1, APAF1, APBB2, APC, APH1B, API5, APIP, APOE, APOH, APP, APPL1, APPL2, AQR, AR, ARF3, ARF6, ARG2, ARHGAP29, ARHGAP35, ARHGAP4, ARHGAP5, ARHGEF10, ARHGEF17, ARHGEF2, ARL6IP5, ARMCX5-GPRASP2, ARMCX6, ARPC1B, ARPC2, ARPP19, ARRB1, ARRB2, ARRDC1, ARRDC4, ASAH2, ASCL1, ASH2L, ASPM, ATAD2, ATAD5, ATF1, ATF2, ATF3, ATF4, ATF6, ATG2A, ATG3, ATM, ATN1, ATP13A2, ATP1A1, ATP2A1, ATP2A2, ATP5F1B, ATP5IF1, ATP5MG, ATP5MJ, ATP6AP1, ATP6V1B2, ATP7B, ATP8A1, ATR, ATXN1, ATXN3, AURKA, AURKB, AVEN, AVP, AXL, B3GALNT1, B4GAT1, BABAM2, BACE1, BACH1, BACH2, BAD, BAG1, BAG3, BAG5, BAG6, BAK1, BARHL1, BASP1, BATF, BAX, BAZ2B, BBC3, BCAP31, BCAT2, BCL10, BCL11A, BCL11B, BCL2, BCL2A1, BCL2L1, BCL2L10, BCL2L11, BCL2L12, BCL2L13, BCL2L2, BCL3, BCL6, BCLAF1, BCR, BDH1, BDH2, BDKRB2, BDNF, BECN1, BET1, BEX3, BHLHE40, BID, BIK, BIN3, BIRC2, BIRC3, BIRC5, BIRC6, BIRC7, BLCAP, BLK, BLOC1S2, BLTP2, BLZF1, BMF, BMP4, BMP5, BMP7, BMPR1B, BMPR2, BMX, BNIP1, BNIP2, BNIP3, BNIP3L, BOK, BRAP, BRCA1, BRCA2, BRD3, BRD3OS, BRSK2, BST2, BTG1, BTG2, BTG3, BTK, BTN3A3, BUB1, BUB3, BZW2, C1QBP, C1orf216, C2, C3, C4A, C4B, C5AR1, C8orf33, CAAP1, CAB39L, CAD, CAMK2A, CAMK2D, CANX, CAP1, CAP2, CAPN1, CAPN10, CAPN2, CAPZA2, CARD10, CARD8, CASP1, CASP10, CASP12, CASP14, CASP2, CASP3, CASP4, CASP5, CASP6, CASP7, CASP8, CASP8AP2, CASP9, CAST, CAV1, CBR1, CCAR2, CCDC6, CCK, CCL19, CCL2, CCL21, CCL3, CCL5, CCN1, CCN2, CCNB1, CCNB1IP1, CCNE1, CCNE2, CCP110, CCR5, CCR7, CCT5, CD14, CD160, CD163, CD163L1, CD22, CD24, CD248, CD27, CD274, CD28, CD2AP, CD300LF, CD34, CD36, CD38, CD3D, CD3E, CD3G, CD40, CD40LG, CD44, CD48, CD5, CD55, CD58, CD5L, CD6, CD7, CD70, CD74, CD79B, CD86, CD9, CD99, CDC25B, CDC27, CDC34, CDC42, CDC6, CDH1, CDH4, CDIP1, CDK1, CDK14, CDK17, CDK5, CDK5R1, CDK5RAP3, CDK9, CDKN1A, CDKN1B, CDKN2A, CDKN2D, CDKN3, CEBPB, CEBPG, CEBPZ, CECR2, CELF1, CELSR2, CENPF, CEP43, CEP55, CERS6, CETN3, CFDP1, CFI, CFLAR, CHAC1, CHCHD10, CHD4, CHD8, CHEK1, CHEK2, CHL1, CHMP2A, CHMP2B, CHMP7, CHP1, CHP2, CHUK, CIB1, CIDEA, CIDEB, CIDEC, CILK1, CIT, CITED1, CIZ1, CKAP4, CLC, CLCF1, CLEC16A, CLEC5A, CLEC7A, CLK1, CLK3, CLN3, CLSPN, CLSTN1, CLTB, CLU, CNOT7, CNTF, CNTFR, COA3, COA8, COL18A1, COL2A1, COL4A2, COL4A3, COL4A6, COLEC11, COLEC12, COLGALT1, COPS2, COPS3, COPS5, COPS6, CORO1A, COTL1, COX4I1, COX6A1, CPEB3, CPEB4, CPNE3, CPOX, CPVL, CRADD, CREB3, CREB3L1, CREB5, CREBZF, CREG1, CRELD2, CREM, CRH, CRIP1, CRK, CRKL, CRLF1, CRTC3, CRYAB, CRYZL1, CSF2, CSF2RB, CSNK2A1, CSNK2A2, CSPG5, CTDSP2, CTH, CTNNA1, CTNNB1, CTNS, CTSC, CTSH, CTSL, CTSZ, CTTN, CUL1, CUL2, CUL3, CUL4A, CUL5, CUX1, CX3CL1, CX3CR1, CXCL1, CXCL10, CXCL11, CXCL12, CXCL16, CXCL2, CXCL8, CXCR2, CXCR4, CYB5R1, CYB5R2, CYCS, CYFIP2, CYLD, CYP1B1, CYP39A1, CYSLTR1, CYTH2, DAB2IP, DAG1, DAP, DAP3, DAPK1, DAPK2, DAPK3, DAPL1, DAXX, DBH, DBN1, DBNL, DCC, DCTN6, DDB2, DDHD2, DDIAS, DDIT3, DDIT4, DDX39A, DDX3X, DDX3Y, DDX47, DDX5, DECR1, DECR2, DEDD, DEDD2, DELE1, DENND1A, DENND1C, DENND2D, DENND5A, DEPP1, DEPTOR, DFFA, DFFB, DHCR24, DHCR7, DHRS2, DHX9, DIABLO, DICER1, DIDO1, DIO1, DIO3, DIPK2A, DLC1, DLGAP5, DLL1, DLX1, DMBT1, DNAJA1, DNAJA3, DNAJB6, DNAJB9, DNAJC10, DNAJC2, DNAJC5, DNAL4, DNASE1L3, DNASE2, DNASE2B, DNM1L, DNMT1, DNMT3A, DNPEP, DOCK2, DOCK8, DOP1B, DPEP1, DPF2, DPY19L1, DPYSL2, DRAXIN, DSG1, DSG2, DSG3, DSP, DST, DTNA, DUSP1, DUSP3, DUSP8, DUT, DYRK1A, DYRK2, E2F1, E2F2, E2F3, E2F6, EAF2, EBAG9, ECSCR, EDA2R, EDN1, EDRF1, EEF1A1, EEF1D, EFNA1, EFR3A, EGLN2, EGLN3, EGR3, EIF2AK3, EIF2B5, EIF2S1, EIF3F, EIF4E, ELAPOR1, ELL3, ELOVL1, ELOVL6, EMC7, EMP3, EN1, EN2, ENDOD1, ENDOG, ENDOU, ENO1, ENO2, ENPP1, ENPP2, ENPP3, ENSA, EP300, EP400, EPB41L2, EPHA2, EPHA7, EPHB2, EPHB4, EPO, ERBB2, ERBB3, ERBB4, ERCC5, ERCC6, ERN1, ERO1A, ERP29, ESYT1, ETS2, ETV6, EXO1, EXOC5, EXOG, EYA1, EYA2, EYA3, EYA4, F13A1, F2R, F2RL1, F3, F9, FADD, FADS1, FADS2, FAF1, FAF2, FAIM, FAIM2, FAM114A1, FAM162A, FAM174B, FANCA, FANCF, FANCI, FAP, FAS, FASLG, FASTK, FAT2, FBH1, FBN2, FBXO28, FBXW7, FCER1G, FCN1, FCN2, FCN3, FDXR, FEM1B, FES, FGA, FGB, FGF10, FGF2, FGF20, FGF21, FGF4, FGF8, FGF9, FGFR1, FGFR2, FGFR3, FGG, FHIT, FHL2, FIG4, FIGNL1, FIS1, FLCN, FLII, FLNA, FLNC, FLT3LG, FNDC3B, FNIP1, FNIP2, FNTA, FOCAD, FOXB1, FOXC1, FOXC2, FOXJ3, FOXL2, FOXN1, FOXN3, FOXO3, FOXP1, FOXP3, FOXQ1, FSCN1, FTSJ1, FUCA1, FUS, FXN, FXR1, FYN, FZD2, FZD3, FZD5, FZD9, G0S2, G3BP1, G6PD, GAB2, GABARAP, GABARAPL1, GABRA5, GABRB2, GABRB3, GADD45A, GALK1, GAMT, GAPDH, GAS2, GAS6, GATA1, GATA2, GATA3, GATA4, GATM, GBP1, GCG, GCHFR, GCLC, GCLM, GDF5, GDNF, GEM, GEMIN2, GFRAL, GFUS, GGA2, GGCT, GGCX, GHSR, GIMAP8, GINS1, GLB1, GLB1L2, GLDC, GLI3, GM2A, GMFG, GMNN, GNA13, GNAI1, GNAI2, GNAI3, GNAQ, GNAS, GNPDA1, GNS, GOSR1, GPAM, GPC1, GPER1, GPI, GPLD1, GPN1, GPRASP3, GPX1, GRHPR, GRID2, GRIK2, GRIK5, GRIN1, GRINA, GRK6, GRM4, GRN, GSDMD, GSDME, GSE1, GSK3A, GSK3B, GSKIP, GSN, GSR, GSTM1, GSTO1, GSTP1, GTF2F1, GTF2H2, GTF2H5, GTF2I, GTF2IRD1, GTF3C1, GTF3C3, GTPBP6, GULP1, GYS1, GZMB, GZMH, H1-0, H1-1, H1-2, H1-3, H1-4, H1-5, H2AC13, H2AC18, H2AC20, H2AC6, H2AZ2, H2BC10, H2BC11, H2BC12L, H2BC6, H2BC7, HADHA, HAND2, HBS1L, HCAR2, HCCS, HCLS1, HDAC1, HDAC4, HDAC9, HEBP2, HERPUD1, HEXIM1, HEY2, HGF, HGS, HGSNAT, HHIPL1, HIC1, HIF1A, HIGD1A, HINT1, HIP1, HIP1R, HIPK1, HIPK2, HIRA, HLA-A, HLA-B, HLA-DRB4, HLA-E, HLA-F, HLA-G, HMGB1, HMGB2, HMGB3, HMGCR, HMGN1, HMOX1, HNF1B, HNRNPA2B1, HNRNPDL, HNRNPK, HOMER1, HOXA10, HOXA5, HOXB5, HOXB6, HOXB7, HOXD4, HRAS, HRK, HSBP1, HSF1, HSH2D, HSP90AB1, HSPA12A, HSPA1A, HSPA1B, HSPA1L, HSPA5, HSPA8, HSPB1, HSPB6, HSPBP1, HSPD1, HSPE1, HSPH1, HTRA2, HTT, HUS1, HYAL2, HYOU1, ICAM1, ID4, IDH1, IDO1, IER3IP1, IFFO1, IFI16, IFI27, IFI30, IFI35, IFI44, IFI44L, IFI6, IFIH1, IFIT3, IFIT5, IFITM1, IFITM3, IFNB1, IFNG, IFRD1, IFT27, IFT57, IGF1, IGF2R, IGFBP5, IGL, IGLL1, IGLL5, IGSF3, IKBKB, IKBKE, IKBKG, IL10, IL12A, IL12B, IL12RB1, IL13, IL1A, IL1B, IL1R1, IL1RAP, IL2, IL20RA, IL23A, IL23R, IL2RA, IL3, IL32, IL33, IL3RA, IL4, IL6, IL6R, IL7, IL7R, ILK, ILRUN, IMPA2, INCA1, ING2, ING5, INHBA, INHBB, INS, INSIG1, INSM1, INTS1, INTS9, IPMK, IPO13, IRAG2, IRAK1, IRAK2, IRAK3, IREB2, IRF3, IRF4, IRF7, IRF8, IRF9, IRS2, ISCU, ISG15, ISG20, ISL1, ITCH, ITGA1, ITGA2, ITGA4, ITGA6, ITGA7, ITGAM, ITGAV, ITGB1, ITGB3, ITGB5, ITGB7, ITM2C, ITPK1, ITPKB, ITPR1, ITPR3, ITPRIP, ITSN1, IVNS1ABP, JAG2, JAK2, JAK3, JCAD, JCHAIN, JMJD6, JMY, JUN, KANK1, KAT5, KCNB1, KCNN3, KDELR1, KDELR2, KDM1A, KDM2B, KDM5C, KDM5D, KDR, KHDC1, KHDC1L, KHK, KIAA0930, KIF14, KIN, KITLG, KLF6, KLHL21, KLHL9, KNTC1, KPNA1, KPNA5, KPNB1, KRAS, KRIT1, KRR1, KRT18, KRT8, KYAT3, LAMA5, LAMB2, LAMB4, LAMP1, LANCL1, LAP3, LASP1, LCK, LCN2, LDAH, LDB3, LEF1, LGALS12, LGALS13, LGALS14, LGALS16, LGALS3, LGALS3BP, LGALS9, LGALSL, LGMN, LIG1, LIG4, LILRB1, LITAF, LMBR1L, LMNA, LMNB1, LOC102724971, LOXL2, LOXL3, LOXL4, LPCAT1, LRIF1, LRP1, LRP4, LRP5, LRP6, LRRK2, LSM1, LSM4, LSM5, LSM6, LSR, LTBP1, LTBR, LTK, LXN, LY75, LY9, LY96, LYN, MADD, MAEA, MAEL, MAG, MAGEA3, MAGED1, MAGEH1, MAK16, MAL, MAP2K3, MAP2K4, MAP2K5, MAP3K1, MAP3K11, MAP3K12, MAP3K14, MAP3K5, MAP4, MAP4K1, MAP4K4, MAP4K5, MAPK1, MAPK3, MAPK6, MAPK7, MAPK8, MAPK8IP1, MAPK8IP2, MAPK9, MAPKAPK3, MAPRE2, MAPT, MARCHF2, MARCHF7, MARCO, MARK2, MAST2, MAT2A, MATK, MAX, MAZ, MBD2, MBP, MBTPS1, MBTPS2, MCL1, MCM2, MCM3, MCM4, MCM6, MCUB, MDK, MDM2, MECP2, MED13L, MED21, MEF2C, MEGF10, MEIS2, MEIS3, MELK, MEN1, MERTK, MEST, METAP1, METTL13, METTL21C, MFAP1, MFF, MFGE8, MFHAS1, MFN2, MGAT2, MGAT5, MGST2, MICA, MID1, MIF, MIPEP, MIS18BP1, MKI67, MKLN1, MKNK2, MLEC, MLH1, MLKL, MLLT11, MMP9, MNT, MOAP1, MOB4, MPV17L, MPZL1, MRPL34, MRPL57, MRPS22, MRPS33, MSH2, MSH6, MSR1, MSRB1, MSRB2, MSX1, MSX2, MT-CO2, MT1F, MT1X, MT3, MTCH1, MTCH2, MTMR2, MTNR1B, MTO1, MTOR, MTRF1, MUC1, MUL1, MX1, MX2, MYB, MYBBP1A, MYBL1, MYBL2, MYC, MYCBP, MYD88, MYH10, MYO10, MYO1E, MYO9B, MYOCD, MYOM2, N4BP1, NAA35, NACC2, NADK, NAE1, NAGA, NAIF1, NAIP, NANOS3, NAXD, NBEAL2, NBN, NCAPD3, NCAPG, NCDN, NCK1, NCK2, NCKAP1L, NCOR2, NCSTN, NDNF, NDUFA13, NDUFAF1, NDUFB8, NDUFS3, NECAP1, NEFL, NEK3, NEK7, NEMP1, NES, NEUROD1, NF1, NFATC4, NFE2L2, NFIB, NFKB1, NFKBIA, NFKBID, NGF, NGFR, NHERF1, NHLH2, NINJ1, NINL, NISCH, NIT2, NKX2-5, NKX3-1, NLE1, NLRC4, NLRP1, NLRP12, NLRP2, NLRP3, NME4, NME5, NMI, NMNAT1, NMT1, NOAZFP, NOC2L, NOD1, NOD2, NOG, NOL3, NOMO1, NONO, NOS3, NOSIP, NOTCH1, NOTCH2, NOTCH3, NOX1, NPC2, NPM1, NPRL2, NPTX1, NQO1, NQO2, NR1D2, NR1H3, NR3C1, NR4A2, NR4A3, NRAS, NRBP2, NRGN, NRIP1, NRP1, NSG1, NSMF, NTF3, NTF4, NTRK1, NTRK2, NUDT1, NUDT11, NUP205, NUP210, NUP42, NUP58, NUP98, NUPR1, NUSAP1, NXN, OAS1, OAS2, OASL, OBSL1, OCEL1, OCLN, OGDH, OGFR, OLIG2, OPA1, OSER1, OSR2, OTUD3, OTUD4, OXA1L, OXR1, OXSR1, P2RX1, P2RX4, P2RX7, P3H3, P4HA1, P4HB, PAK2, PAK3, PAK4, PAK5, PAM16, PANK3, PARD6A, PARK7, PARN, PARP1, PARP12, PARP2, PARP4, PAWR, PAX2, PAX8, PBK, PCBD1, PCDH7, PCDHGC3, PCGF2, PCK1, PCM1, PCMT1, PCNA, PCSK9, PCTP, PCYT2, PDCD1, PDCD10, PDCD11, PDCD2, PDCD4, PDCD5, PDCD6, PDCD6IP, PDCL, PDE1A, PDE4B, PDE4D, PDE8A, PDGFD, PDIA3, PDIA4, PDK1, PDK2, PDLIM1, PDLIM2, PDPK1, PDX1, PEA15, PEAR1, PEG10, PELI1, PELI3, PEMT, PERP, PEX1, PEX13, PEX3, PF4, PFAS, PFDN2, PFDN4, PFKP, PGAM1, PGAM5, PGBD1, PGM1, PHIP, PHLDA3, PHYH, PI4KB, PIAS4, PIDD1, PIGT, PIH1D1, PIK3CA, PIK3CB, PIK3CD, PIK3CG, PIK3R1, PIK3R2, PIK3R3, PIK3R5, PIM2, PIN1, PINK1, PIP, PIR, PITPNA, PITPNB, PITX1, PITX3, PKIG, PKN1, PKP1, PLA2G6, PLAGL2, PLAUR, PLCG1, PLCG2, PLEC, PLEKHF1, PLEKHF2, PLK2, PLK4, PLSCR1, PLTP, PLXNB2, PLXND1, PMAIP1, PML, PMPCA, PNMA1, PNO1, PNPLA6, PODXL, POLA2, POLB, POLG, POLR1F, POLR2A, POLR2M, POLR3F, PON2, POR, POU3F4, POU4F1, POU4F2, POU4F3, PPA2, PPARD, PPARG, PPARGC1A, PPAT, PPIF, PPM1A, PPM1F, PPP1CA, PPP1R10, PPP1R13B, PPP1R15A, PPP2CB, PPP2R1A, PPP2R1B, PPP2R2A, PPP2R5B, PPP3CA, PPP3CB, PPP3CC, PPP3R1, PPP3R2, PPP6R1, PPT1, PRAME, PRC1, PRDM11, PRDX2, PRDX3, PRDX5, PRELID1, PREP, PRG4, PRKAA1, PRKACA, PRKACB, PRKACG, PRKAR1A, PRKAR1B, PRKAR2A, PRKAR2B, PRKCA, PRKCB, PRKCD, PRKCG, PRKCH, PRKCI, PRKCQ, PRKDC, PRKN, PRKRA, PRKX, PRMT2, PRNP, PRODH, PRP4K, PRPSAP1, PRPSAP2, PRR7, PRSS12, PSEN1, PSEN2, PSMB8, PSMB9, PSMD10, PSME1, PSME3, PSPH, PSTPIP1, PTCRA, PTEN, PTGIS, PTGS2, PTH, PTK2, PTK2B, PTK7, PTPMT1, PTPN1, PTPN2, PTPN22, PTPRC, PTPRF, PTPRZ1, PTRH2, PTTG1IP, PXMP4, PYCARD, PYGL, QARS1, QPRT, RAB11A, RAB11FIP2, RAB14, RAB21, RAB27A, RAB31, RAB3GAP1, RAB5A, RAB7A, RAC1, RAC2, RACGAP1, RACK1, RAD1, RAD21, RAD51AP1, RAD54L, RAD9A, RAF1, RAG1, RALB, RAMP2, RAP1B, RAPGEF2, RAPSN, RARA, RASA1, RASGRP2, RB1, RB1CC1, RBBP6, RBCK1, RBM10, RBM14, RBM15B, RCAN1, RCHY1, RCN2, REEP2, RELA, RET, RETREG1, RFFL, RFPL1, RFTN1, RGCC, RGL2, RGS13, RGS16, RHOA, RHOB, RHOBTB3, RHOG, RHOH, RHOT1, RHOT2, RIMS3, RIPK1, RIPK3, RIT1, RLF, RNASE6, RND3, RNF126, RNF138, RNF183, RNF186, RNF19B, RNF34, RNF41, RNFT2, RNMT, ROBO1, ROBO2, ROCK1, RPE, RPH3AL, RPL10A, RPL11, RPL26, RPL3, RPL36AL, RPL8, RPLP0, RPN1, RPP25, RPS27L, RPS3, RPS4Y1, RPS6, RPS6KA1, RPS6KA3, RPS6KB1, RPS7, RRAS2, RRBP1, RRM1, RRM2B, RRN3, RRP8, RRS1, RSAD2, RSRC2, RTKN2, RTL10, RTN3, RTP4, RUBCN, RUBCNL, RUNX3, RWDD2B, RWDD3, RYBP, RYK, RYR2, S100A11, S100A8, S100A9, S1PR4, SAMHD1, SAMSN1, SARM1, SATB1, SATB2, SAV1, SBF1, SBSPON, SCAF11, SCAMP3, SCARA3, SCARA5, SCARB1, SCARB2, SCARF1, SCARF2, SCART1, SCCPDH, SCG2, SCN2A, SCO2, SCRIB, SCRT2, SDC1, SDC4, SDCBP, SDHB, SDHC, SEC14L1, SEC16A, SEC23IP, SECISBP2L, SELENBP1, SELENOK, SELENOS, SEMA5A, SENP1, SEPTIN11, SEPTIN4, SEPTIN9, SERF2, SERINC3, SERINC5, SERPINB1, SERPINB13, SERPINB9, SERPINE1, SERPINE2, SERPINF1, SERPINH1, SERPINI2, SET, SETMAR, SFN, SFPQ, SFRP1, SFRP2, SFRP4, SGCB, SGK3, SGMS1, SGPL1, SGPP1, SH2B2, SH3RF1, SHARPIN, SHH, SHISA5, SHMT1, SHOC2, SHOX2, SIAH1, SIAH2, SIDT1, SIGMAR1, SIKE1, SIRT1, SIRT2, SIRT4, SIRT5, SIVA1, SIX1, SIX3, SIX4, SKAP1, SKIC2, SKIL, SLAMF6, SLC16A3, SLC1A5, SLC25A16, SLC25A3, SLC25A4, SLC25A5, SLC25A6, SLC27A2, SLC29A1, SLC2A3, SLC30A10, SLC35F6, SLC37A4, SLC38A10, SLC39A10, SLC39A4, SLC3A2, SLC46A2, SLC5A6, SLC6A8, SLC7A11, SLC7A5, SLCO4A1, SLIT2, SLIT3, SLITRK5, SMAD3, SMAD5, SMARCE1, SMC2, SMC4, SMIM10L1, SMIM8, SMNDC1, SMPD3, SMPD4, SNAI1, SNAI2, SNAPC1, SNCA, SNCB, SNF8, SNRK, SNRPD1, SNU13, SNW1, SNX10, SNX19, SNX6, SOCS6, SOD1, SOD2, SORL1, SORT1, SOX9, SP1, SP100, SP140, SPAG5, SPATA2, SPDL1, SPG11, SPI1, SPINT2, SPN, SPOP, SPRY1, SPTAN1, SPTBN1, SPTBN2, SQLE, SRC, SREBF1, SRF, SRGAP2, SRGN, SRP54, SRPK2, SRPX, SRSF6, SS18, SSC4D, SSC5D, SSPN, SST, SSTR3, ST18, ST3GAL1, ST3GAL5, STAB1, STAB2, STAM, STAMBP, STAP1, STAR, STAT1, STAT3, STAT6, STC1, STK11, STK17A, STK17B, STK24, STK25, STK26, STK3, STK4, STPG1, STRADB, STRN3, STX3, STX4, STXBP1, STYXL1, SUB1, SUCLG2, SULT1A2, SUOX, SUSD2, SV2A, SYF2, SYMPK, SYNE1, SYNE3, SYNGAP1, SYNGR3, SYNM, SYPL1, SYVN1, TAC1, TACC1, TADA2A, TAF1A, TAF1C, TAF5, TAF9, TAF9B, TALDO1, TAOK1, TAP1, TAP2, TARS1, TBC1D1, TBC1D10C, TBC1D2B, TBC1D9, TBC1D9B, TBCD, TBPL1, TBX1, TBX21, TCEA1, TCF25, TCF3, TCF4, TCF7, TCF7L2, TCL1A, TCN2, TCP1, TDRD7, TEK, TERT, TES, TFAP2A, TFAP2B, TFAP2D, TFAP4, TFDP1, TFDP2, TFG, TFPT, TFRC, TGDS, TGFB1, TGFB2, TGFB3, TGFBR1, TGFBR2, TGM2, THAP12, THBS1, THEM4, THEMIS, THRA, THRB, THUMPD1, THUMPD2, THYN1, TIA1, TIAL1, TICAM1, TICAM2, TIGAR, TIMELESS, TIMM17A, TIMM22, TIMM50, TIMM9, TIMP3, TINAG, TINAGL1, TIPARP, TJP1, TJP2, TLE1, TLK1, TLN1, TLR3, TLR4, TM2D1, TMBIM1, TMBIM6, TMC8, TMCC1, TMEM102, TMEM106C, TMEM109, TMEM117, TMEM123, TMEM131, TMEM147, TMEM14A, TMEM161A, TMEM35B, TMEM63A, TMPRSS13, TMPRSS15, TMPRSS2, TMPRSS3, TMPRSS4, TMPRSS5, TMT1A, TMX1, TNF, TNFAIP2, TNFAIP3, TNFAIP8, TNFRSF10A, TNFRSF10B, TNFRSF10C, TNFRSF10D, TNFRSF11A, TNFRSF12A, TNFRSF14, TNFRSF17, TNFRSF18, TNFRSF19, TNFRSF1A, TNFRSF1B, TNFRSF21, TNFRSF25, TNFRSF4, TNFSF10, TNFSF12, TNFSF14, TNFSF15, TNFSF9, TNIP2, TOMM20, TOP2A, TOP2B, TOPORS, TOR1AIP1, TOX, TOX3, TP53, TP53BP2, TP63, TP73, TPD52L1, TPT1, TPX2, TRADD, TRAF1, TRAF2, TRAF3, TRAF3IP2, TRAF3IP3, TRAF4, TRAF5, TRAF7, TRAM1, TRAP1, TRAPPC12, TREM2, TREX1, TRIAP1, TRIB3, TRIM13, TRIM16, TRIM2, TRIM21, TRIM22, TRIM27, TRIM32, TRIM39, TRIM44, TRIP6, TRPC1, TRPM7, TSC22D3, TSFM, TSG101, TSPO, TSPOAP1, TTK, TUB, TUBA1A, TUBA1B, TUBA1C, TUBB2A, TUBB3, TUBB4A, TULP1, TXNDC12, TXNDC5, TXNIP, TYK2, TYMS, TYRO3, TYROBP, TYW2, UACA, UBA3, UBAP2L, UBB, UBE2C, UBE2D1, UBE2H, UBE2K, UBE2L6, UBE2M, UBE2R2, UBE2T, UBE2V2, UBE4B, UBQLN1, UBR2, UBXN4, UCN, UFD1, UGCG, UGDH, ULK1, UNC50, UNC5A, UNC5B, URI1, UROS, USP13, USP17L24, USP28, USP34, USP47, USP53, USP7, USP9X, UTS2, VAV1, VCAN, VCF1, VCP, VDAC1, VDAC2, VDR, VEGFA, VEZT, VIL1, VIM, VNN1, VPREB1, VPS16, VPS35, VPS4A, VPS4B, VPS72, VSTM2L, VTN, VWA8, WASHC4, WASL, WDHD1, WDR35, WEE1, WFS1, WNT4, WNT5A, WTAP, WWOX, XBP1, XDH, XIAP, XK, XKR4, XKR5, XKR6, XKR7, XKR8, XKR9, XPA, XPC, XPO1, XPO7, XRCC2, XRCC5, YAP1, YBX3, YTHDC1, YWHAB, YWHAE, YWHAG, YWHAH, YWHAQ, YWHAZ, ZAP70, ZBED1, ZBTB18, ZBTB5, ZBTB6, ZC3H12A, ZC3H8, ZC3HAV1, ZC3HC1, ZCCHC24, ZEB2, ZFC3H1, ZFP36, ZFP36L1, ZFPM1, ZFX, ZKSCAN4, ZMPSTE24, ZMYND11, ZNF124, ZNF184, ZNF189, ZNF195, ZNF205, ZNF217, ZNF22, ZNF239, ZNF24, ZNF264, ZNF274, ZNF302, ZNF385A, ZNF385B, ZNF45, ZNF516, ZNF518A, ZNF529, ZNF544, ZNF622, ZNF623, ZNF84, ZNF93, ZPR1, ZSCAN9, ZSWIM2, ZWINT
Column: mmc1.xlsx-genesets-AAAS
Caption: Supplement Table S1.xlsx

Paper: PMC9647203
